Paper: PMC7766821
Source: Rummagene, which extracts columns of genes from supplementary tables. Genes are given as human symbols even where the study used another organism, and not in the table's order.

Column: biomolecules-10-01690.nxml--Receptor_in_Blastomeres
Caption: and the ligands on the oviductal fluid proteins in the cow, pig and human (**Table 2**)  Common protein-ligand interactions in different speciesEGFRSDC2CD19ITGAVCFTRTFRCAMFR
Genes (9): ANXA1, APOC3, C3, CALR, CD81, EGFR, GPI, ITGB1, LTF

Column: biomolecules-10-01690.nxml--Unnamed_3
Caption: and the ligands on the oviductal fluid proteins in the cow, pig and human (**Table 2**)  Common protein-ligand interactions in different speciesEGFRSDC2CD19ITGAVCFTRTFRCAMFR
Genes (7): AMFR, CD19, CFTR, EGFR, ITGAV, SDC2, TFRC
